Paper: PMC10121712 (part 21 of 38)
Source: Rummagene, which extracts columns of genes from supplementary tables. Genes are given as human symbols even where the study used another organism, and not in the table's order.

Column: 41467_2023_37437_MOESM11_ESM.xlsx-Oligodendrocytes_2_8-Unnamed_0
Caption: compared to all other cell states in the same cell type (Supplementary Datasets 7, **8**)  Supplementary Dataset 8
Genes (2425): A1BG AAGAB AAK1 AAMP AATF ABCA2 ABCA6 ABCA8 ABCA9 ABCB7 ABCF3 ABCG1 ABHD12B ABHD2 ABHD3 ABHD6 ABL2 ABTB2 ACBD6 ACCS ACER2 ACO2 ACOT13 ACSBG1 ACSL1 ACSL3 ACSL4 ACSS1 ACSS2 ACTN2 ADA ADAM10 ADAM12 ADAM19 ADAM9 ADAMTS14 ADAMTS17 ADAMTS18 ADAMTSL2 ADAMTSL3 ADARB2 ADCY3 ADD1 ADD3 ADGRB3 ADGRL3 ADIPOR2 ADNP2 ADPRM AEBP2 AFDN AFF3 AFF4 AFG1L AFG2A AFG2B AFMID AFP AGA AGAP1 AGAP3 AGAP9 AGPAT1 AGPS AGTPBP1 AHI1 AHSA1 AIG1 AK5 AKAP17A AKNA AKT3 ALCAM ALG1 ALG12 ALG8 ALKBH2 ALKBH3 ALKBH5 AMBRA1 AMER2 AMPD3 ANK3 ANKAR ANKH ANKIB1 ANKMY1 ANKMY2 ANKRD12 ANKRD13A ANKRD23 ANKRD28 ANKRD36C ANKRD37 ANKRD44 ANKRD49 ANKRD7 ANKS1A ANKS1B ANKZF1 ANLN ANO4 ANP32A AP1G1 AP2B1 AP3B1 APC2 APLP2 APMAP APOO APP ARFIP1 ARGLU1 ARHGAP1 ARHGAP12 ARHGAP17 ARHGAP21 ARHGAP22 ARHGAP23 ARHGAP24 ARHGAP32 ARHGEF12 ARHGEF28 ARHGEF3 ARHGEF7 ARID1B ARID4A ARID4B ARID5B ARIH1 ARL13B ARL15 ARL17A ARL6IP5 ARL6IP6 ARMC9 ARMCX1 ARMCX3 ARMCX4 ARMH4 ARPP21 ARRB1 ARRDC2 ARRDC3 ARRDC4 ART3 ASAH1 ASAP1 ASB7 ASIC1 ASPA ASPHD1 ASTN1 ASTN2 ASXL3 ATF1 ATF3 ATF4 ATF7IP ATG13 ATG14 ATG4C ATOH8 ATOSA ATP10B ATP11A ATP11C ATP1A1 ATP1B1 ATP2B4 ATP2C2 ATP5F1D ATP5PD ATP6V0A1 ATP6V0D2 ATP6V1A ATP6V1D ATRX ATXN1 ATXN10 ATXN7 AUTS2 AZIN1 B2M B3GNT2 B4GALT5 BAG3 BAG4 BAHCC1 BAMBI BANF1 BANP BARD1 BAZ2B BBS2 BBX BCAR1 BCAS1 BCAS2 BCAT1 BCHE BCL2L1 BCL6 BCL7C BCLAF1 BCLAF3 BCR BDH1 BECN1 BEST1 BEX2 BEX4 BHLHE41 BICD1 BICRAL BIN1 BIRC3 BIRC6 BLZF1 BMI1 BNIP3 BNIP3L BOD1L1 BOK BORCS5 BORCS8-MEF2B BPNT1 BPNT2 BPTF BRCC3 BRD2 BRD9 BRF1 BRINP2 BRMS1L BRWD1 BSDC1 BTBD10 BTF3 BTG2 BTG3 BTN2A1 BTRC BZW1 BZW2 C10orf88 C10orf90 C11orf65 C13orf46 C17orf67 C1orf122 C1orf162 C1orf198 C1orf94 C2CD2 C2orf76 C2orf92 C6orf89 C8orf33 C9orf85 CA13 CA5B CABIN1 CACNA1A CACNA1E CACNA2D1 CACYBP CADM1 CADM2 CALD1 CALM1 CAMK2N1 CAMSAP1 CAMSAP2 CAMTA1 CAPN7 CARNS1 CARS1 CASC3 CAST CASTOR2 CATSPERE CAV1 CBFA2T2 CBFB CBR1 CC2D1A CCAR1 CCDC117 CCDC122 CCDC146 CCDC200 CCDC59 CCDC62 CCDC82 CCDC88A CCDC90B CCDC92 CCNB1IP1 CCNG2 CCNK CCNL1 CCNQ CCNY CCP110 CCSAP CCSER2 CCT2 CCT4 CCT5 CD164 CD22 CD226 CD247 CD82 CDADC1 CDC14B CDC27 CDC40 CDC42BPB CDC42EP2 CDC42EP4 CDC42SE2 CDC50A CDH11 CDH19 CDH20 CDH23 CDH3 CDH8 CDK11A CDK14 CDK17 CDK18 CDK19 CDK5RAP1 CDK6 CDKL1 CDKL2 CDKN1B CDKN1C CDKN2A CDKN2C CDKN2D CDS2 CECR2 CELSR2 CENPC CEP120 CEP126 CEP15 CEP162 CEP170 CEP57 CEPT1 CERCAM CERS3 CERS5 CETN3 CFAP20 CFAP263 CFDP1 CFTR CGGBP1 CHD1 CHD7 CHD8 CHD9 CHLSN CHMP2B CHORDC1 CHRM5 CHST1 CHST3 CHTF8 CHURC1-FNTB CIAO2A CIAPIN1 CILK1 CIRBP CKB CLASP2 CLCA4 CLCN4 CLDN12 CLDN14 CLDN15 CLDND1 CLEC16A CLIC4 CLIP2 CLIP4 CLK1 CLMN CLVS1 CLYBL CMC1 CNDP1 CNN3 CNNM4 CNOT6L CNOT8 CNP CNPY1 CNST CNTN1 CNTN2 CNTN3 CNTNAP2 CNTNAP4 COBL COL16A1 COL18A1 COL4A5 COL9A2 COLGALT2 COMMD10 COPB2 COPS2 COQ3 COQ9 CORO1C CORO2B COX10 COX4I1 CPB1 CPD CPEB1 CPEB2 CPEB3 CPNE2 CPPED1 CPQ CPS1 CPXM2 CR1 CREB1 CREB5 CREM CRIM1 CRTC1 CRTC3 CRY1 CRYAB CRYL1 CSE1L CSF1 CSGALNACT2 CSMD2 CSMD3 CSNK1A1 CSRNP1 CSRP1 CTDSP1 CTDSPL CTNNA2 CTNNA3 CTNNBIP1 CTNND2 CTR9 CTTNBP2 CUEDC1 CUL5 CUL7 CWC25 CWC27 CYB5A CYBRD1 CYFIP2 CYLD CYP27A1 CYP2J2 CYP46A1 CYTH1 CYTH2 DAAM1 DAAM2 DAB2IP DACT3 DAP DAP3 DARS1 DAZAP2 DBF4B DBI DCAF10 DCAF17 DCAKD DCBLD1 DCC DCLK2 DCP1B DCUN1D4 DDHD1 DDI2 DDIT3 DDIT4 DDR2 DDX17 DDX25 DDX50 DDX52 DDX59 DECR1 DEDD2 DEK DENND2A DENND2C DENND4B DENND5A DENR DEPDC1B DEPTOR DET1 DGKD DGKE DGKZ DHCR7 DHFR DHODH DHRS7B DHRSX DHX15 DHX36 DHX40 DHX9 DIP2A DIP2B DIP2C DIPK1A DIPK2B DIRAS2 DIS3L2 DISC1 DIXDC1 DLC1 DLG1 DLG2 DLL1 DMD DMRTA2 DNA2 DNAJA1 DNAJA4 DNAJB1 DNAJB2 DNAJB6 DNAJC1 DNAJC10 DNAJC19 DNAJC5 DNAJC6 DNM2 DOCK1 DOCK10 DOCK3 DOCK4 DOCK9 DOHH DOP1B DPF3 DPH5 DPH6 DPP6 DPY19L1 DPY19L3 DPYD DRD4 DSCAML1 DSE DTNBP1 DTWD1 DUOX1 DUOXA1 DUSP1 DUSP22 DVL1 DYNC1H1 DYNC1LI2 DYRK1A DYSF E2F6 EBPL ECE1 ECI2 EDA EDIL3 EEF2K EEFSEC EEIG1 EEIG2 EFCAB11 EFCAB5 EFHB EFL1 EFR3B EFS EGLN3 EGR1 EIF1 EIF1B EIF2B3 EIF2S1 EIF4A2 EIF4E2 EIF5 ELAVL3 ELF2 ELL ELL2 ELMO1 ELN ELOVL4 ELOVL5 ELOVL7 ELP2 ELP6 EMC10 EMC2 EML1 EML2 ENOX1 ENOX2 ENPP2 ENSA EP300 EPB41L1 EPB41L2 EPB41L3 EPB41L4B EPC2 EPHA3 EPHB1 EPHX2 EPN2 EPS15 EPS8 ERBB4 ERBIN ERCC3 ERCC6 ERCC6L2 ERCC8 ERGIC1 ERI2 ERLIN2 ERMARD ERMP1 ERO1A ERP44 ERRFI1 ESD ESF1 ESRRG ESYT1 ETFA ETNK1 ETV5 ETV6 EVA1C EXD2 EXOC6B EXOC7 EXTL3 EYA3 EYA4 EZH1 FA2H FABP3 FADS1 FAF1 FAM107B FAM114A1 FAM114A2 FAM120B FAM124A FAM131A FAM135B FAM13C FAM149B1 FAM168B FAM169A FAM171A1 FAM193B FAM222A FAM222B FAM227B FAM228B FAM229B FAM76B FAM78B FANCL FAR1 FAR2 FARS2 FARSB FAT1 FAT4 FBH1 FBLN2 FBN1 FBXL14 FBXL7 FBXO11 FBXO21 FBXO28 FBXO32 FBXO7 FCHO1 FDFT1 FDPS FEM1B FEM1C FERMT2 FERRY3 FGD4 FGF1 FGFR2 FGGY FHIP1B FIGN FKBP4 FKBP5 FKBP9 FKTN FLACC1 FLOT2 FLRT3 FMNL2 FMO5 FNIP2 FOLH1 FOS FOXK1 FOXN3 FOXO3 FOXO6 FOXRED1 FREM2 FRMD5 FRS2 FRY FRZB FSD1L FUBP1 FUS FUT8 FUT9 FXR1 FYN G3BP1 GAB1 GAB2 GABARAPL1 GABRB1 GABRG3 GADD45B GADD45G GALK2 GALNT10 GALNT13 GAREM1 GATAD2A GATM GBE1 GBF1 GCA GCFC2 GCNA GDAP2 GDE1 GEMIN8 GFOD1 GFOD2 GGACT GGT1 GIGYF2 GINM1 GIPC2 GIT1 GK5 GLCE GLDN GLIPR2 GLS GLUD1 GLUL GLYATL2 GLYR1 GMDS GNA13 GNAO1 GNAQ GNB1 GNG7 GOLGB1 GOLPH3 GORAB GORASP2 GOSR1 GOT1 GOT2 GPATCH8 GPBP1 GPC5 GPCPD1 GPD1 GPHN GPIHBP1 GPM6B GPN2 GPR137C GPR158 GPR173 GPR37 GPRC5B GPSM2 GPT2 GPX4 GRAMD2B GREB1 GREB1L GRIA3 GRID1 GRIK4 GRIN2A GRK3 GRM3 GRM7 GSAP GSN GSTA4 GSTZ1 GTF2E1 GTF2H2 GTF2H3 GTF2H5 GTF2IRD1 GTPBP1 GUCA1B GYG1 H1-2 H2AC6 H2AZ1 H2BC11 H2BC18 H2BC21 H2BC5 H3-3A H3-3B H6PD HADHA HAGH HAPLN2 HARBI1 HARS1 HBP1 HBS1L HCN2 HDAC7 HECTD4 HECW2 HEPACAM HERPUD1 HERPUD2 HEY2 HHIP HIBADH HIF1A HINT1 HINT3 HIPK2 HIVEP2 HIVEP3 HK2 HLCS HLF HMBOX1 HMGB2 HMGCLL1 HMGCR HMGCS1 HMGN3 HMX1 HNMT HNRNPA2B1 HNRNPA3 HNRNPDL HNRNPF HNRNPH3 HNRNPK HNRNPL HNRNPM HNRNPU HOMER2 HPRT1 HS3ST5 HSD11B1 HSD17B4 HSF2 HSP90AA1 HSP90AB1 HSPA1A HSPA1B HSPA1L HSPA2 HSPA4 HSPA4L HSPA5 HSPA6 HSPA8 HSPA9 HSPB1 HSPD1 HSPE1-MOB4 HSPH1 HTR4 HYCC1 IBTK ICA1L ICE1 ID2 IDH2 IDI1 IDNK IER2 IER5L IFFO2 IFNGR2 IFTAP IGDCC3 IGF1R IKZF2 IKZF4 IL11RA IL13RA1 IL6ST ILF3 IMMP1L INF2 ING5 INPP5F INPPL1 INSIG1 INSYN2A INTS10 INTS12 INTS14 INTS6 IP6K3 IPMK IPO13 IPO8 IQCN IQGAP1 IRAK2 IREB2 IRF2BP2 IRS2 ISG20 IST1 ITCH ITGA11 ITGA2 ITGAV ITGB3BP ITGB4 ITGB8 ITM2A ITM2B ITM2C ITPK1 ITPKB ITPRIP ITSN2 IVNS1ABP IWS1 JAKMIP3 JAM3 JMJD1C JMJD6 JPT2 JUN JUNB JUND KALRN KANK3 KANSL1L KARS1 KAT2A KAT6A KAT6B KCNA2 KCND3 KCNH1 KCNH8 KCNIP1 KCNIP4 KCNJ9 KCNK1 KCNK6 KCNMA1 KCNMB3 KCNN3 KCNQ3 KCTD2 KCTD3 KCTD8 KCTD9 KDM3A KDM3B KDM5B KDM6A KDM7A KHDRBS1 KHDRBS3 KIAA0319L KIAA0930 KIF13B KIF19 KIF1A KIF1B KIF21A KIF25 KIF5B KIF5C KIFAP3 KIFBP KIRREL3 KIT KLF13 KLF6 KLF9 KLHDC10 KLHL13 KLHL15 KLHL2 KLHL20 KLHL24 KLHL3 KLHL32 KLHL4 KLHL42 KLHL5 KLHL8 KLRD1 KLRG1 KMT2C KMT2E KMT5B KMT5C KRCC1 L3MBTL1 LAMA2 LAMP2 LANCL1 LAP3 LAPTM4A LARP1 LARP6 LATS1 LAYN LBR LCP1 LDAH LDB2 LDB3 LDLR LDLRAD3 LDLRAD4 LDLRAP1 LETMD1 LGI4 LGR4 LGR5 LHFPL6 LHPP LIFR LIMCH1 LIMD1 LIMK2 LIMS1 LIN54 LINS1 LIPA LIPC LLGL1 LLGL2 LMBRD1 LMF1 LMNA LMNB1 LMTK3 LONRF1 LONRF2 LPAR1 LPGAT1 LPP LRATD2 LRCH2 LRIG1 LRIG3 LRMDA LRP1 LRP11 LRP1B LRP2 LRP4 LRP6 LRRC1 LRRC28 LRRC39 LRRC4B LRRC4C LRRC63 LRRC8B LRRTM2 LRRTM3 LSAMP LSMEM2 LSS LTBP1 LUC7L LUC7L3 LYRM7 MACF1 MACROD2 MAFF MAG MAGEC3 MAGED1 MAGI2 MAL MAML2 MAML3 MAN1A2 MAN2A2 MAN2B1 MAP1A MAP1B MAP2K4 MAP3K2 MAP4 MAP4K3 MAP4K4 MAP4K5 MAP7 MAPK1IP1L MAPK6 MAPK8IP1 MAPK8IP3 MAPKAPK2 MAPKBP1 MAPRE1 MARCHF1 MARCHF3 MARCHF6 MARK1 MAST4 MAT2A MATN2 MAX MBNL2 MBOAT2 MBP MCF2L MCL1 MCM9 MCMDC2 MDGA2 MDH2 ME1 MECR MED1 MED27 MED4 MEGF10 MEGF11 MEIS2 MET METTL15 METTL21A METTL24 METTL25 METTL3 MFF MFSD6 MGAT4A MGAT5 MGST3 MICAL3 MICU1 MIDEAS MIDN MIER3 MIGA1 MINPP1 MIPEP MITF MKNK2 MKRN3 MLEC MLF1 MLH3 MLLT10 MLLT3 MLXIP MMS22L MN1 MNS1 MNT MOB3B MOBP MOG MORC3 MORC4 MORF4L1 MORF4L2 MOSMO MPDZ MPHOSPH6 MPPE1 MRPL1 MRPL13 MRPL18 MRPS27 MSI2 MSMO1 MSRA MT-CO1 MT-CO2 MT-ND2 MT-ND4 MT-ND4L MT2A MTCH1 MTCH2 MTDH MTERF3 MTFMT MTG2 MTHFD1L MTHFSD MTMR11 MTMR2 MTRES1 MTRR MTSS1 MTURN MXD1 MXI1 MYH15 MYLIP MYLK MYO10 MYO15B MYO1D MYO1E MYO5A MYO5B MYO6 MYO9A MYO9B MYRIP MYSM1 NAA16 NAA35 NAALAD2 NAALADL2 NADK2 NAGLU NALCN NAMPT NAP1L4 NAPEPLD NAV1 NBPF1 NCALD NCAM1 NCAM2 NCAPD2 NCK1 NCK2 NCKAP5 NCOA1 NCOA2 NCOA5 NCOA6 NCOR1 NDE1 NDFIP1 NDP NDRG1 NDST3 NDUFA12 NDUFAF6 NDUFB4 NDUFS1 NDUFS4 NECAB1 NECAP2 NECTIN1 NEDD4 NEDD4L NEK3 NEMP1 NEO1 NEU1 NEURL1B NF2 NFASC NFAT5 NFATC1 NFATC2 NFE2L2 NFIA NFIC NFIL3 NFIX NFKBIA NFKBIZ NFU1 NFYA NFYC NHLRC3 NHS NINJ2 NIPA1 NIPAL3 NIT1 NKAIN2 NKD1 NKX6-2 NLGN1 NLGN3 NLK NME6 NME7 NME9 NMRK1 NOA1 NOL9 NOMO1 NOP58 NOS1 NPAS3 NPC1 NPEPPS NPHP4 NPTX2 NR1D2 NR4A1 NRDC NRG2 NRXN3 NSD2 NSMAF NSMCE1 NSMCE2 NSRP1 NT5DC1 NTRK2 NUAK1 NUAK2 NUB1 NUCKS1 NUDCD3 NUDT9 NUFIP2 NUP210L NUS1 OAT OBI1 OCIAD1 OGA OLA1 OLFML2B OLIG1 OPA1 OPALIN OPCML OR2L3 OR2L5 ORC5 OSBPL1A OSBPL9 OSER1 OSTF1 OTUD4 OTUD7A OTUD7B OVGP1 OXCT1 OXR1 P2RX7 P4HA1 P4HA2 PAAF1 PABPC1 PABPC4 PACRGL PACSIN2 PADI2 PAFAH1B1 PAG1 PAIP2B PAK2 PAK5 PALM PALM2AKAP2 PALS1 PANX1 PAPOLA PAPOLG PAPSS1 PARD3B PARK7 PARP1 PARP16 PARP6 PAXIP1 PBRM1 PBX1 PBX3 PCBP1 PCBP4 PCCA PCCB PCDH1 PCDH10 PCDH9 PCF11 PCGF5 PCMT1 PCNX4 PCSK6 PCYT1B PDE10A PDE1A PDE1C PDE2A PDE4B PDE4D PDE4DIP PDE6D PDE7A PDE8A PDHB PDHX PDIA2 PDK1 PDK4 PDS5A PDS5B PDZD2 PDZD8 PDZRN4 PEAK1 PEBP1 PEG10 PELI1 PER1 PER3 PEX14 PEX3 PEX5L PEX7 PGBD5 PGGT1B PGK1 PGM3 PGP PGRMC1 PGS1 PHACTR1 PHACTR3 PHACTR4 PHAX PHF19 PHF3 PHF6 PHF8 PHIP PHLDA3 PHLDB1 PHTF1 PHTF2 PHYHIPL PHYKPL PI16 PIBF1 PICALM PICK1 PIDD1 PIEZO2 PIGF PIGU PIK3C2B PIK3IP1 PILRB PIM3 PIP4K2A PIR PKD2 PKIA PLA2G4C PLA2R1 PLCL1 PLCL2 PLD1 PLD3 PLD5 PLEKHA7 PLEKHB1 PLEKHF2 PLEKHG1 PLEKHH1 PLEKHH2 PLGRKT PLIN3 PLK3 PLLP PLOD3 PLPP4 PLPPR1 PLS3 PLXDC2 PLXNB1 PLXNC1 PLXND1 PMEPA1 PMP2 PMP22 PNISR PNPLA7 PNRC2 POC1B POC5 POFUT1 POLA1 POLE POLR1B POLR1C POLR3F POPDC1 POU3F3 PPFIA2 PPID PPIL2 PPM1B PPM1D PPM1H PPM1K PPME1 PPP1CB PPP1CC PPP1R10 PPP1R12B PPP1R13B PPP1R15A PPP1R16B PPP1R35 PPP1R3C PPP1R7 PPP2CB PPP2R1B PPP2R2B PPP2R2D PPP2R3A PPP2R5A PPP2R5E PPP4R2 PPP6R1 PPP6R3 PRDM2 PRDM4 PRDM6 PRELID2 PREPL PREX1 PREX2 PRIM2 PRIMA1 PRKACB PRKAG1 PRKAR1A PRKCA PRKCQ PRKCZ PRKD1 PRKX PRMT2 PRNP PRPF38B PRPF39 PRPF40B PRR5L PRTFDC1 PRUNE2 PSD2 PSIP1 PSMA7 PSME4 PSMF1 PSRC1 PTCD1 PTCH1 PTGES3 PTK2 PTMA PTN PTP4A1 PTP4A2 PTPDC1 PTPN11 PTPN12 PTPN13 PTPN4 PTPRD PTPRM PTPRU PTRH2 PUDP PURB PXK PXYLP1 PYGB PYROXD1 QDPR QKI QPCTL R3HCC1L R3HDM2 RAB1A RAB21 RAB22A RAB28 RAB30 RAB33A RAB3IP RAB5B RAB9A RABEPK RABL3 RAD21 RAD23B RAD51B RAD52 RAD54L2 RAD9B RADIL RADX RALA RALGPS1 RANBP17 RANBP2 RANGAP1 RAP1B RAP1GAP RAP1GDS1 RAP2A RAPGEF3 RAPGEF4 RAPGEF5 RASA3 RASGEF1B RASGRF1 RASGRF2 RASSF1 RASSF3 RBFOX1 RBM11 RBM25 RBM26 RBM39 RBM41 RBM48 RBM5 RBM6 RBPJ RCAN2 RCAN3 RCBTB1 RCHY1 RELT REPS1 REPS2 RERE RETREG3 REV3L RFC1 RFFL RFT1 RFTN2 RGCC RGL1 RGN RGS2 RHBDL3 RHOBTB1 RHOBTB3 RHOC RHOG RHOQ RHOT2 RHOU RIC8B RICTOR RILPL1 RIMS1 RIN2 RIPPLY2 RLF RMDN1 RMI1 RMND1 RMP64 RNASE1 RNASEH1 RNF11 RNF114 RNF121 RNF130 RNF138 RNF144A RNF145 RNF152 RNF168 RNF185 RNF34 RNFT2 RNLS RNMT ROBO1 ROGDI RORB RPL10A RPL21 RPL27A RPL31 RPL37A RPL7L1 RPLP2 RPP30 RPP38 RPRD1A RPS10-NUDT3 RPS19 RPS27 RPS27L RPS6KA2 RPS6KA5 RPS6KC1 RPUSD4 RRAGD RRBP1 RSBN1L RSRC2 RSRP1 RTN1 RTN4 RUNX1 RUNX1T1 RUVBL2 RXRA RYR2 S1PR5 SACS SAE1 SAFB2 SALL3 SAMD1 SAMD12 SAMD13 SAMD4B SAMHD1 SAP30 SAP30L SARAF SASH1 SBDS SBNO1 SC5D SCAI SCAMP4 SCAND1 SCARB1 SCARB2 SCCPDH SCD SCD5 SCFD2 SCGB2B2 SCLT1 SCMH1 SCN8A SCRG1 SCRN1 SCYL3 SDHA SDK2 SEC14L5 SEC22A SEC23A SEC24B SEC62 SECISBP2L SELENOF SELENOP SELENOW SEMA3C SEMA4B SEMA4D SEMA6A SEMA6D SEMA7A SENP1 SENP5 SERAC1 SERF2 SERINC1 SERINC5 SERPINB9 SERPINH1 SERTAD1 SERTAD2 SERTAD3 SESN1 SESN2 SESTD1 SET SETBP1 SETD5 SETD7 SETMAR SEZ6L2 SF1 SFMBT2 SFRP1 SFSWAP SFT2D2 SFXN2 SFXN3 SGIP1 SGK1 SGK3 SGMS1 SGPP1 SGSM2 SGTA SGTB SH3BGR SH3D19 SH3GL3 SH3PXD2A SH3RF1 SH3YL1 SHANK2 SHANK3 SHARPIN SHC2 SHC3 SHLD1 SHOC1 SHOC2 SHROOM4 SHTN1 SIAH2 SIK2 SIK3 SIM2 SIN3A SINHCAF SIPA1L1 SIPA1L2 SIRAL1 SIRT1 SIRT2 SIRT5 SLAIN1 SLBP SLC10A7 SLC11A2 SLC12A2 SLC12A9 SLC16A9 SLC17A5 SLC1A3 SLC20A1 SLC22A15 SLC22A17 SLC24A2 SLC25A12 SLC25A13 SLC25A17 SLC25A24 SLC25A29 SLC25A3 SLC25A33 SLC25A40 SLC25A46 SLC25A48 SLC26A7 SLC2A1 SLC30A4 SLC30A7 SLC35A1 SLC35D1 SLC38A1 SLC38A2 SLC38A9 SLC39A11 SLC39A9 SLC41A1 SLC43A2 SLC44A1 SLC45A2 SLC48A1 SLC4A8 SLC5A11 SLC6A6 SLC6A8 SLC7A11 SLC7A14 SLC7A6 SLC8A3 SLC9A9 SLC9B1 SLCO1A2 SLCO3A1 SLF2 SLFN5 SLIRP SLIT2 SLK SLTM SMAD9 SMAP1 SMAP2 SMARCA2 SMCO4 SMG7 SMG9 SMIM29 SNAP23 SNAP91 SNAPC3 SNCA SNF8 SNRNP70 SNX1 SNX19 SNX22 SNX24 SNX29 SNX3 SNX6 SNX9 SOAT1 SOCS6 SOD1 SORBS1 SORCS2 SORL1 SORT1 SOX2 SOX6 SP110 SPAG9 SPATA2L SPATS2L SPEN SPESP1 SPOCK1 SPOP SPPL2B SPPL3 SPRY2 SPTBN1 SPTLC2 SQLE SRBD1 SRD5A3 SREBF1 SREBF2 SRGAP1 SRGAP2 SRGAP2C SRGAP3 SRP19 SRP54 SRP9 SRPK2 SRRM1 SRRM2 SRSF10 SRSF3 SRSF4 SRSF6 SRSF8 SSBP2 SSBP3 SSH2 SSPN SSR1 ST13 ST3GAL2 ST3GAL6 ST6GALNAC3 STAC3 STAG2 STAM STARD13 STARD7 STAT2 STEAP1B STIM2 STIP1 STK25 STK3 STK38 STMN1 STMN4 STON2 STPG1 STRAP STRN STRN3 STX1B STX7 STXBP3 SUB1 SUCLA2 SUGT1 SULT1A1 SUZ12 SV2B SVEP1 SVIP SYCE2 SYCP2L SYNDIG1 SYNGR1 SYNJ2 SYNRG SYPL1 SYT14 SYVN1 SZT2 TAB1 TAB3 TAC4 TAF1 TAF2 TAFA2 TAGLN3 TANC2 TAOK1 TAOK3 TARBP1 TARS1 TARS3 TASOR TASP1 TATDN1 TATDN3 TBC1D12 TBCA TBCK TBL1XR1 TCEAL7 TCEAL9 TCF12 TCF25 TCF4 TCF7L2 TCP1 TCTN3 TEAD1 TECPR2 TECR TEF TEKTIP1 TENT4B TERF1 TERF2IP TET2 TEX22 TF TGFB3 THAP6 THBS4 THEM4 THOC2 THRA TIAL1 TIAM1 TIMM21 TIMP2 TINCR TIPIN TJAP1 TJP2 TLE4 TLL2 TLN2 TM2D3 TMA7 TMBIM6 TMCC1 TMCC2 TMED7-TICAM2 TMEFF2 TMEM117 TMEM125 TMEM131 TMEM131L TMEM132B TMEM140 TMEM144 TMEM161B TMEM165 TMEM168 TMEM169 TMEM175 TMEM178B TMEM181 TMEM229A TMEM232 TMEM235 TMEM259 TMEM260 TMEM38B TMEM41B TMEM59 TMEM62 TMEM64 TMEM87A TMEM98 TMIGD3 TMLHE TMOD1 TMOD2 TMPO TMTC2 TMTC3 TMTC4 TMX3 TNIK TNKS TNPO1 TNRC18 TNRC6B TNS1 TNXB TOB1 TOB2 TOP1 TOP2B TOX3 TP53 TP53BP1 TP53BP2 TP53TG5 TPCN1 TPM3 TPM4 TPR TPT1 TRA2B TRAK1 TRANK1 TRAPPC10 TRAPPC13 TRDMT1 TRIB2 TRIM2 TRIM26 TRIM4 TRIM56 TRIM59 TRIM62 TRIM9 TRIO TRIQK TRIT1 TRMT10A TRNT1 TRPC5 TRPM1 TRPM6 TRPS1 TSC2 TSC22D2 TSG101 TSPAN14 TSPAN15 TSPAN18 TSPAN5 TSPYL4 TTC17 TTC28 TTC33 TTC6 TTI2 TTL TTLL11 TTLL7 TTPAL TUBA1A TUBB TUBB2B TUBB4A TUBB4B TUFT1 TULP3 TULP4 TXLNG TXNIP TXNL1 TXNL4A TXNL4B TYRO3 TYW3 U2AF2 U2SURP UBAC2 UBB UBC UBE2B UBE2D2 UBE2D3 UBE2D4 UBE2E1 UBE2E3 UBE2G1 UBE2K UBE2O UBE2R2 UBE3A UBE3B UBE4B UBL3 UBLCP1 UBQLN1 UBR2 UBR3 UBR5 UBTD2 UEVLD UFL1 UGT8 UHRF1 UNC5C UNC79 UNK UPP2 URI1 USB1 USH1C USP12 USP14 USP2 USP30 USP32 USP33 USP34 USP36 USP39 USP47 USP48 USP51 USP54 USP9X USPL1 UTP18 VAMP8 VAPA VEGFA VEGFD VGLL4 VKORC1L1 VMA12 VOPP1 VPS13B VPS13C VPS18 VPS29 VPS37B VPS37C VPS53 VSTM2B VSTM4 VTA1 VTI1A WAC WASF1 WASHC5 WBP1L WDR62 WDR82 WHAMM WIPF1 WLS WSB1 WWC3 WWP2 XKR4 XPA XPO1 XPO4 XRCC4 XXYLT1 XYLT1 YES1 YJU2B YME1L1 YPEL2 YPEL4 YTHDC1 YWHAE YWHAG YWHAQ YWHAZ ZBED3 ZBTB10 ZBTB20 ZBTB38 ZBTB44 ZC2HC1A ZC3H13 ZC3H6 ZC3H7B ZC3HC1 ZC4H2 ZCCHC14 ZCCHC2 ZCCHC24 ZCCHC4 ZDHHC11 ZDHHC11B ZDHHC14 ZDHHC15 ZDHHC20 ZDHHC7 ZDHHC9 ZFAND2A ZFAND4 ZFAND5 ZFHX4 ZFP3 ZFP36 ZFP36L2 ZFP82 ZFPM2 ZFX ZFYVE16 ZFYVE28 ZHX2 ZHX3 ZKSCAN1 ZKSCAN3 ZMAT1 ZMYM1 ZMYM2 ZMYND8 ZNF12 ZNF133 ZNF138 ZNF14 ZNF143 ZNF16 ZNF175 ZNF189 ZNF197 ZNF202 ZNF207 ZNF208 ZNF253 ZNF26 ZNF274 ZNF287 ZNF33B ZNF358 ZNF383 ZNF397 ZNF407 ZNF438 ZNF442 ZNF451 ZNF462 ZNF488 ZNF493 ZNF565 ZNF573 ZNF583 ZNF586 ZNF595 ZNF598 ZNF600 ZNF606 ZNF638 ZNF644 ZNF652 ZNF658 ZNF665 ZNF676 ZNF691 ZNF7 ZNF706 ZNF710 ZNF721 ZNF75A ZNF777 ZNF789 ZNF808 ZNF814 ZNF827 ZNF839 ZNF98 ZNHIT6 ZSCAN23 ZSCAN30 ZSCAN31 ZSWIM6

Column: 41467_2023_37437_MOESM11_ESM.xlsx-Oligodendrocytes_3_5-Unnamed_0
Caption: compared to all other cell states in the same cell type (Supplementary Datasets 7, **8**)  Supplementary Dataset 8
Genes (1707): AAGAB AARS2 AASDHPPT AASS ABCB10 ABCC10 ABHD11 ABHD3 ABI3BP ABRAXAS1 ABTB2 ACCS ACHE ACOT2 ACOX1 ACSBG1 ACSS1 ACSS2 ACTB ACTG1 ACTR3B ADAM10 ADAMTS12 ADAMTS18 ADAMTS19 ADCK1 ADCY5 ADD1 ADGRF3 ADGRL3 ADHFE1 ADK ADM5 ADO ADPRM AFMID AGAP1 AGBL1 AGFG2 AGL AGTPBP1 AHI1 AHSA1 AIP AJM1 AK3 AK4 AK6 AKAP17A AKNAD1 AKT3 ALDH3A2 ALDH8A1 ALG11 ALG2 ALKBH7 ALMS1 AMY2B AMZ1 ANAPC11 ANAPC4 ANGEL1 ANK2 ANK3 ANKH ANKLE1 ANKMY1 ANKMY2 ANKRD13C ANKRD2 ANKRD28 ANKRD36B ANKRD37 ANO2 ANO4 ANO7 ANP32B AOAH AOX1 AP1B1 AP1G1 AP3S1 AP5M1 AP5S1 APC APLF APLP1 APOD APOLD1 APOO APP ARAP2 AREL1 ARF6 ARFIP2 ARHGAP1 ARHGAP12 ARHGAP30 ARHGDIA ARHGEF26 ARHGEF38 ARHGEF40 ARID2 ARID5B ARL8A ARMCX4 ARPC5 ARPP21 ARRB1 ARSA ARSB ART3 ASAP1 ASCC2 ASH2L ASL ASPN ASPRV1 ATAD2B ATF4 ATG5 ATP13A1 ATP1B1 ATP2B2 ATP2B3 ATP2B4 ATP2C1 ATP5ME ATP6V0B ATP6V0D2 ATP7B ATP8B2 ATP9A ATRIP ATXN1 AURKAIP1 AUTS2 AZI2 B3GALT4 B3GAT3 B4GALT4 BAALC BACE2 BAD BAG2 BAG3 BANF1 BCAT1 BCAT2 BCL2L1 BCL2L11 BCL2L12 BCL2L2 BCL9 BCLAF3 BCO2 BDH1 BEND6 BEX3 BEX4 BIRC5 BMERB1 BMP2 BNIP1 BNIP3 BORA BORCS5 BRAF BRAT1 BRCA2 BRCC3 BRF1 BRINP2 BRSK1 BTAF1 BTG2 BUD13 BUD31 C11orf24 C11orf58 C13orf46 C14orf119 C16orf95 C17orf75 C19orf12 C19orf18 C1orf122 C1orf159 C1orf162 C1orf226 C2CD2 C2CD5 C2orf69 C2orf72 C3orf70 C5 C8orf88 CA2 CABCOCO1 CABLES2 CABP1 CADM2 CALD1 CALM1 CALR CAMKMT CAMTA1 CANT1 CAPNS1 CAPS CAPZA1 CARF CASZ1 CAV1 CBR1 CC2D1B CCDC122 CCDC134 CCDC146 CCDC149 CCDC30 CCDC90B CCDC97 CCDC9B CCER2 CCM2 CCNB1IP1 CCNB3 CCNI CCR10 CCT3 CCT4 CCT5 CCT6A CCT6B CD226 CD2AP CD38 CD44 CD55 CD81 CDADC1 CDC42BPB CDC42SE2 CDH1 CDH13 CDH19 CDH23 CDH3 CDH6 CDK18 CDK2AP2 CDK5RAP1 CDK5RAP2 CDK6 CDK9 CDKL5 CDKN1C CDKN2C CDYL CEL CEMIP CENATAC CENPI CENPP CEP104 CEP128 CEP164 CEP170 CEP170B CEP192 CEP250 CEP295 CEP43 CEP78 CEP85 CETN2 CFAP161 CFAP221 CFAP251 CFAP263 CFAP36 CFDP1 CHAF1B CHD6 CHFR CHGB CHMP7 CHORDC1 CHPF CHRM5 CHST7 CIAO2B CIP2A CKMT2 CKS2 CLDN9 CLDND1 CLMN CLUL1 CMSS1 CMTM5 CMTR1 CNDP1 CNIH3 CNNM2 CNTLN CNTN1 CNTNAP3 COBL COG1 COMMD6 COP1 COPG2 COQ10B COQ4 CORO6 COX7A2 CPOX CPXM2 CR1 CRB2 CREB5 CRIM1 CRY2 CRYAB CRYL1 CRYZ CSK CSMD3 CSRP2 CTDSP1 CTDSPL2 CTIF CTNNA3 CTNNBIP1 CTNND2 CUEDC1 CUX1 CUX2 CUZD1 CXCR4 CYC1 CYP27A1 CYP2R1 CYP3A43 CYREN DAB2IP DACH2 DAD1 DAZAP2 DBI DCAKD DCC DCLK2 DCN DDB2 DDHD2 DDIT3 DDO DDX3Y DEDD DEDD2 DEF8 DENND2A DENND4A DENND6A DENND6B DERA DGUOK DHCR24 DHTKD1 DIP2B DIP2C DIPK1A DIPK1C DIS3 DLG2 DMD DMGDH DNAJA1 DNAJA4 DNAJB1 DNAJB14 DNAJB2 DNAJB6 DNAJC24 DNAJC30 DNHD1 DNM1L DNMT3A DOLK DOP1B DPY19L1 DPYD DPYSL2 DRC4 DRC9 DRD4 DSCC1 DTNA DTWD2 DUS1L DUSP1 DUSP10 DUSP22 DUSP7 DVL2 DYNC2LI1 DYNLL1 DYSF E4F1 EBF4 EBPL EDEM2 EDIL3 EEF1A1 EFCAB11 EFCAB6 EFHC1 EFNB3 EFTUD2 EHMT1 EIF1 EIF4A2 EIF4ENIF1 EIF5 ELAPOR2 ELF4 ELFN1 ELMO1 ELN ELOVL1 ELOVL5 EMC10 ENG ENHO ENOSF1 ENOX1 ENOX2 ENPP6 ENTPD4 ENTPD5 ENTPD7 EPB41 EPM2A EPS15 ERAP1 ERICH1 ERLN ERMAP ERMN ERN1 ESRRG ETNK1 ETV5 EXD3 EXOC3 EXOC6 EXOC6B EXOG F8 FAAP100 FAF1 FAF2 FAIM2 FAM111A FAM114A1 FAM13B FAM149B1 FAM151B FAM171A1 FAM174A FAM174C FAM193A FAM217A FAM219A FAM228A FAM228B FAM234B FAM53A FAM81A FANCD2 FANCM FASTKD2 FBLN2 FBRS FBXL13 FBXL18 FBXL5 FBXL6 FBXL8 FBXO25 FBXO36 FBXW5 FDFT1 FDXR FEZ1 FGF2 FGF22 FGGY FHAD1 FHDC1 FILIP1L FIS1 FKBP14 FKBP4 FLACC1 FLNC FMNL2 FMNL3 FN3K FNBP1 FNBP4 FNIP2 FNTB FOS FOXN3 FOXO3 FOXO4 FREM3 FRMD4A FRMD6 FRMPD4 FRS3 FSTL5 FTH1 FTL FTO FXR1 FXR2 FYCO1 G0S2 GAB2 GABARAPL2 GAD1 GADD45A GADD45B GALNT10 GALNT12 GALNT6 GANC GAREM2 GARNL3 GART GAS6 GAS7 GATB GATC GBF1 GCK GCLC GEN1 GFM1 GIGYF2 GJB1 GJC2 GK3 GK5 GLE1 GLI4 GLIS3 GLTP GLUD1 GLUL GNA12 GNAO1 GNB2 GNG7 GOLGA1 GOLGA4 GOLGB1 GOLPH3L GPC5 GPIHBP1 GPM6B GPR156 GPR158 GPR37 GPX7 GRIA4 GRID1 GRIK4 GRK3 GRN GSS GSTCD GTF2A2 GTF2IRD1 GTF3C1 GTPBP1 GVQW3 GYS2 H2AX H2BC21 H4C8 HAPLN2 HARBI1 HCFC1R1 HCN2 HDAC9 HDGF HEATR5B HECTD1 HECW2 HELQ HENMT1 HERC6 HERPUD1 HIPK2 HIVEP1 HIVEP2 HIVEP3 HK1 HLA-DMA HLCS HMG20A HMGB1 HMGCS1 HNRNPA2B1 HNRNPL HOOK3 HPR HPS4 HRAS HS3ST5 HSBP1 HSD17B10 HSP90AA1 HSP90AB1 HSPA1A HSPA1B HSPA1L HSPA4L HSPA5 HSPA6 HSPA8 HSPB1 HSPB9 HSPD1 HSPE1-MOB4 HSPH1 HTR2B HTT IARS2 ID2 IDH3B IDI1 IER5 IFT122 IFT25 IFT81 IFT88 IGF1R IGFBP2 IKZF4 IL1RAPL1 IMMP1L IMMP2L IMMT INPP5F INSYN2B INTS6L INVS IPCEF1 IQCH IQCK IQSEC1 IQUB ISOC2 ITGA2 ITGA2B ITGB4 ITGBL1 ITM2A ITM2B ITPK1 ITPRIP JADE1 JAM2 JHY JMJD1C JMJD4 JMJD6 JTB JUN JUNB KANK2 KANK4 KANSL3 KANTR KAT2B KAT6A KAT6B KATNB1 KAZN KCNAB2 KCNB1 KCNH2 KCNH8 KCNIP4 KCNJ10 KCNK1 KCNMB4 KCTD8 KDM1A KDM3B KDM6A KDM6B KEAP1 KHDRBS3 KIAA0319L KIAA1328 KIAA1755 KIF13B KIF19 KIF26B KIF6 KIRREL3 KIT KLF11 KLF12 KLF16 KLF3 KLF7 KLHDC1 KLHL11 KLHL13 KLHL17 KLHL21 KLHL27 KLHL32 KLHL5 KLK14 KLK6 KPNA3 KPNA5 KRABD3 KTN1 KYAT3 L2HGDH L3MBTL1 L3MBTL4 LAGE3 LAMA2 LAMB2 LAMTOR1 LAMTOR4 LAMTOR5 LCLAT1 LCOR LDLRAD3 LGALS1 LGR4 LIMD1 LIMK1 LIMS1 LIN52 LMF1 LMLN LMNB1 LMOD1 LOC102724594 LPAR1 LPCAT3 LPGAT1 LRBA LRCH3 LRP11 LRP1B LRR1 LRRC1 LRRC17 LRRC27 LRRC45 LRRC49 LRRC75A LSM7 LUC7L LXN LYPLA1 LYSMD4 LYST LZTFL1 MACROD2 MAEL MAF MAFG MAGEC3 MAK MAL MAML2 MANBA MAP2 MAP3K3 MAP3K7 MAP4 MAPK10 MAPK14 MAPK6 MAPKAPK5 MAPT MARCHF1 MARCHF7 MARCKSL1 MARK1 MAT2A MATN2 MAZ MBD3 MBNL1 MBNL3 MBOAT1 MCCC1 MCEE MCM3AP MDGA2 ME1 MECOM MED14 MED15 MED27 MEF2A MESP1 METRN METTL26 MFGE8 MFSD11 MFSD6 MFSD8 MGME1 MICAL3 MICALL1 MICALL2 MICU3 MIEN1 MINK1 MIPEP MIS12 MKNK2 MLF2 MLH3 MLIP MLX MN1 MOB1B MOBP MOCS2 MON1B MORF4L1 MORN1 MPC1 MPP2 MPP3 MPRIP MREG MRFAP1 MROH1 MROH8 MRPL18 MRPL51 MRPS27 MRPS6 MRTFB MSH3 MSMO1 MT-ATP6 MT-CO1 MT-CO2 MT-CO3 MT-ND1 MT-ND3 MT-ND4 MT-ND6 MT3 MTA1 MTERF1 MTERF4 MTF2 MTFMT MTMR7 MTOR MTSS1 MYBBP1A MYEF2 MYH10 MYH7B MYL12B MYO18A MYO5B MYO7A MYOM1 MYORG MYRIP NAA15 NAA25 NAB2 NACC2 NADSYN1 NAGLU NAV1 NAV2 NBPF1 NCEH1 NCOA3 NCOA6 NCOR1 NDEL1 NDRG1 NDUFB10 NDUFC2-KCTD14 NDUFS4 NECAB3 NEDD1 NEK10 NEK5 NEMP1 NEMP2 NES NEURL1B NFASC NFATC2IP NFIC NHLRC3 NICOL1 NIM1K NINJ2 NIPBL NIPSNAP1 NIPSNAP2 NKAIN2 NKTR NKX6-2 NLK NNMT NOL7 NOXA1 NPC1L1 NPHP4 NPIPB3 NPIPB4 NQO2 NR2C1 NR2C2AP NR3C2 NRN1 NRSN2 NRXN1 NSD3 NSRP1 NSUN3 NSUN4 NTAQ1 NTHL1 NTRK2 NUBP1 NUBP2 NUDC NUDCD3 NUDT3 NUMB NUP133 NUP43 OAF OARD1 OBSCN ODAD3 ODAPH OFD1 OGN OIP5 OLIG1 OOEP OPALIN OSBPL5 OSBPL8 OSCP1 OTUD7A OXNAD1 OXSR1 P2RX4 P3H1 P4HA1 PABIR3 PACRGL PAK1 PAK4 PALM2AKAP2 PAOX PARD3 PARD6G PARN PARP2 PARPBP PAXBP1 PBX1 PBX3 PBX4 PCBD1 PCBD2 PCBP1 PCCA PCGF3 PCGF6 PCSK1N PDCD2L PDE1C PDE4D PDE7A PEA15 PEBP1 PECR PEX1 PEX11B PEX11G PEX14 PEX5L PFKFB2 PFKFB3 PFN1 PGK1 PGLS PHACTR2 PHACTR3 PHF1 PHLDA1 PHLDB1 PHLPP1 PHYH PHYHIPL PI4K2B PI4KA PICALM PIGG PIGL PIGX PIK3C2A PIK3C2B PILRB PIP PIP4K2A PKD2 PKIA PKIG PLA2G4C PLAA PLAG1 PLBD2 PLCG2 PLD1 PLD2 PLEKHA5 PLEKHA6 PLEKHA7 PLEKHB1 PLEKHM3 PLK1 PLP1 PLPP3 PLXDC2 PLXNA1 PML PMM2 PMP2 PMP22 PMS2 PMVK PNLDC1 POLA1 POLA2 POLE4 POLM POLR2F POLR2M POM121 POMGNT2 POMK POU2F1 POU6F1 PPA2 PPFIA2 PPID PPIL6 PPM1B PPM1E PPM1H PPP1R13B PPP1R15A PPP1R16B PPP1R21 PPP1R9B PPP2CB PPP2R2B PPP2R2D PPP2R3A PPP4R1 PPP6R2 PPWD1 PRDX1 PREX2 PRICKLE2 PRKAA1 PRKCA PRKCI PRKCZ PRKN PRMT2 PRNP PRPF38B PRPF40B PRR14 PRRC2B PRTG PRUNE2 PSMA4 PSMB6 PSMB9 PSPC1 PTAFR PTBP2 PTDSS1 PTGES3 PTK2 PTMA PTOV1 PTPN11 PTPN13 PTPN21 PTPRD PTPRK PTPRM PTPRU PUF60 PYGO1 PYURF QDPR QRICH1 QSER1 R3HCC1L R3HDM1 RAB11FIP4 RAB1B RAB23 RAB28 RAB31 RAB39A RAB3IP RABEPK RABGAP1L RACK1 RAD23B RAD54L2 RAI14 RANBP17 RARB RASA3 RASAL1 RASGEF1B RASGRF1 RASGRP1 RASSF2 RASSF8 RBFOX1 RBL2 RBM19 RBM4 RBM41 RBM43 RBSN RCAN3 RCE1 RCL1 RCOR3 RELL1 RELT RETREG2 RFC2 RFLNA RFNG RFT1 RFWD3 RGL1 RGMB RGS12 RGS2 RHBDL3 RHOG RHOQ RICTOR RIGI RILPL1 RIPK2 RMND5B RNF115 RNF146 RNF180 RNF187 RNF44 RNLS RNMT RNPEP ROBO1 RORB RPAP2 RPH3AL RPL10A RPL11 RPL15 RPL19 RPL29 RPL36 RPL6 RPL7 RPRD1A RPRD1B RPS15 RPS16 RPS19BP1 RPS20 RPS25 RPS27A RPS29 RPS5 RPS6KA5 RPSA RPTOR RPUSD1 RREB1 RRM1 RRP7A RRP8 RSL24D1 RSPH3 RSPRY1 RTCA RTF1 RTKN RTN4 RTTN RUNX2 RWDD2B S100B S100PBP SALL1 SALL3 SAMD12 SAMD4A SAMHD1 SAMTOR SANBR SAP130 SAP30BP SASH1 SAT2 SAV1 SBDS SC5D SCAF8 SCAI SCAPER SCARB2 SCCPDH SCD SCD5 SCFD2 SCLT1 SCN9A SCNN1D SCYL3 SDCCAG8 SDF2L1 SEC14L2 SEC22A SEC22C SEC23A SELENOP SELENOW SEMA4A SENP5 SENP6 SENP8 SEPTIN7 SEPTIN8 SEPTIN9 SERBP1 SERF2 SERGEF SERPINB1 SERPINE2 SERPINH1 SERTAD2 SESN3 SETBP1 SF3B5 SFI1 SFRP1 SH3BGRL3 SH3BP2 SH3GL3 SH3KBP1 SHANK2 SHLD2 SHMT2 SHTN1 SIAH2 SIK3 SIN3A SIN3B SIPA1 SIPA1L1 SIRT2 SIRT3 SLC10A1 SLC13A3 SLC15A4 SLC16A4 SLC22A14 SLC22A17 SLC24A5 SLC25A11 SLC25A45 SLC25A48 SLC26A3 SLC2A12 SLC2A4RG SLC2A5 SLC31A2 SLC35B1 SLC35D4 SLC35F3 SLC37A3 SLC38A1 SLC38A2 SLC3A2 SLC44A1 SLC49A4 SLC4A8 SLC5A6 SLC66A1 SLC6A1 SLC6A15 SLC7A6 SLC7A9 SLC8B1 SLC9A1 SLC9A8 SLIT3 SLK SLX4 SMAD1 SMARCAD1 SMC4 SMPD2 SMYD4 SNAP23 SNAP91 SNCA SND1 SNED1 SNRPD2 SNX3 SNX30 SNX31 SNX4 SNX6 SOAT1 SOCS7 SOD1 SORCS2 SP4 SPACA6 SPACDR SPARC SPATA17 SPATA21 SPATA45 SPATA7 SPECC1 SPHK2 SPICE1 SPMIP10 SPNS2 SPOCK1 SPP1 SPR SPRED1 SPRY2 SQLE SQOR SQSTM1 SREBF1 SRP14 SRPK2 SRR SRRM1 SRSF4 SS18L2 SSB SSBP1 SSH2 SSNA1 ST13 STAP2 STARD5 STARD9 STAT1 STEEP1 STIP1 STKLD1 STMN1 STMN4 STRADA STUB1 STX19 STXBP6 STYXL1 SUCLG2 SUGCT SUN1 SUSD6 SV2B SVEP1 SVIP SYCE2 SYCP2L SYNJ2BP-COX16 SYT9 SYTL4 SZT2 TADA2A TAF15 TAFA5 TAGLN2 TANC1 TANC2 TANGO6 TARS2 TAS1R1 TBC1D13 TBC1D14 TBC1D22B TBCB TBKBP1 TCAF1 TCAP TCEAL6 TCEAL7 TCEAL8 TCF7L2 TCP1 TCTA TEAD1 TECPR2 TECR TENT4B TERF1 TESK1 TESK2 TET1 TF TFCP2 TFDP2 THBS4 TIMM13 TIMM17A TIMM23 TIMM23B TIPARP TJP1 TK2 TKT TLE4 TLK2 TMA7 TMC2 TMC4 TMC8 TMCO6 TMED5 TMEM117 TMEM125 TMEM128 TMEM131L TMEM132C TMEM151A TMEM156 TMEM163 TMEM178A TMEM209 TMEM220 TMEM234 TMEM26 TMEM266 TMEM273 TMEM278 TMEM64 TMEM87B TMIGD3 TMOD1 TMTC2 TMX3 TMX4 TNFRSF21 TNFSF13B TNKS TOGARAM1 TOR3A TP53 TPCN2 TPD52 TPM2 TPRG1 TRA2B TRADD TRAF5 TRANK1 TRAPPC1 TRAPPC10 TRAPPC11 TRIM14 TRIM3 TRIM44 TRIM46 TRIM9 TRIO TRIP4 TRIR TRMT10B TRMT112 TRPC5 TSPAN15 TSPAN19 TSPYL4 TSSC4 TSSK3 TST TTC12 TTC27 TTC28 TTC7B TTI2 TTL TTLL1 TTLL3 TUBA1A TUBA1B TUBA1C TUBB TUBB2B TUBGCP5 TULP3 TVP23A TXNRD1 TYMP TYW1 UACA UBA1 UBA52 UBAC2 UBB UBC UBE2D1 UBE2D2 UBE2D3 UBE2E1 UBE2M UBE2R2 UBL3 UBQLN1 UBXN11 UCHL1 UCKL1 UGT8 UHRF1 UNC13B UPF2 UPF3A UPF3B UPP1 UQCC1 UQCRFS1 URI1 USP11 USP12 USP14 USP31 USP34 USP37 USP42 USP49 UVSSA VCF2 VCL VCP VKORC1L1 VMP1 VOPP1 VPS13D VPS35L VPS45 VPS54 WARS2 WASF2 WASHC3 WDFY1 WDHD1 WDR20 WDR31 WDR7 WDR88 WDSUB1 WIPI1 WSB1 WWOX XPA XPO6 XRCC3 YEATS2 YIF1B YWHAB YWHAG YWHAQ ZBTB10 ZBTB22 ZBTB24 ZBTB25 ZBTB47 ZBTB5 ZC2HC1C ZC3H12B ZCCHC14 ZDHHC11B ZDHHC14 ZDHHC20 ZER1 ZFAND2A ZFP14 ZFPM1 ZGRF1 ZHX3 ZMAT5 ZMIZ2 ZMYM2 ZMYND10 ZMYND11 ZNF101 ZNF117 ZNF180 ZNF254 ZNF26 ZNF266 ZNF281 ZNF283 ZNF287 ZNF324B ZNF326 ZNF329 ZNF33A ZNF33B ZNF346 ZNF391 ZNF408 ZNF428 ZNF43 ZNF431 ZNF438 ZNF439 ZNF45 ZNF451 ZNF484 ZNF497 ZNF512B ZNF517 ZNF526 ZNF529 ZNF530 ZNF536 ZNF540 ZNF552 ZNF57 ZNF575 ZNF579 ZNF589 ZNF606 ZNF608 ZNF621 ZNF674 ZNF678 ZNF681 ZNF699 ZNF717 ZNF718 ZNF721 ZNF75A ZNF765 ZNF786 ZNF793 ZNF836 ZNRF2 ZRANB3 ZSCAN12 ZSCAN21 ZSCAN31 ZSCAN5A ZSWIM3 ZWILCH ZZEF1
